Paper: PMC10265642
Gene lists read by software from the paper's tables and supplementary files (Rummagene). Names were converted to human gene symbols, whatever the organism studied; row order is not kept.

Column: fnut-10-1194682.nxml--Parameters
Caption: = 127 and LTB individuals with LBMI (n = 71). As shown in the **Table 2**  Altered plasma cytokines and chemokines in PTB and LTB individuals with LBMIGeoMeanIFNγIL-2TNFαIL-17AIL-22IL-1βIL-6IL-12GM-CSFIL-4IL-5IL-13IL-10TGFβCCL1CCL2CCL3CCL4CCL11CXCL1CXCL2CXCL9CXCL10CXCL11
Genes (21): IL22 TNF IL10 IL4 CCL1 CCL4 CCL11 IFNA1 CXCL10 CCL2 IL6 CXCL1 IL13 IL17A IL5 CXCL2 IL2 IL1B CCL3 CXCL11 CXCL9

Column: fnut-10-1194682.pdf-4-Parameters
Genes (18): CXCL2 IL17A CCL1 CCL2 IL4 IL22 CCL4 CXCL1 IL10 CXCL10 IL5 CXCL11 CCL3 IL6 IL13 CXCL9 IL2 CCL11
